Gene lists read by software from the paper's tables and supplementary files (Rummagene). Names were converted to human gene symbols, whatever the organism studied; row order is not kept.

Genes (15): CYP2C9, EGFR, FN1, FOS, HGS, IFNA1, IL1B, INPP5B, JUN, MAPK12, OCRL, RAC3, RELA, RXRG, TGFB3
Column: ECAM2019-2408126.nxml--Symbol
Caption: network. Based on the BC score, the top 15 targets, which are listed in **Table 2**  Main targets of the YGJD in the treatment of CHB-related liver fibrosisRELAEGFRRAC3FOSIFNA1JUNMAPK12FN1INPP5BTGFB3RXRGCYP2C9OCRLIL1BHGS

Paper: PMC6745137
